Paper: PMC9138642
Source: Rummagene, which extracts columns of genes from supplementary tables. Genes are given as human symbols even where the study used another organism, and not in the table's order.

Column: biomolecules-12-00724.nxml--Unnamed_0
Genes (7): ADCY2, ADCY3, ADCY4, ADCY5, ADCY6, ADCY7, ADCY8
